Paper: PMC4647023
Gene lists read by software from the paper's tables and supplementary files (Rummagene). Names were converted to human gene symbols, whatever the organism studied; row order is not kept.

Column: BMRI2015-623121.nxml--Gene_symbol
Caption: than or equal to 0.05, thereby generating thirteen candidate genes, which are listed in **Table 1**  Detailed information on the thirteen candidate genesNFKBIAARHGDIAXIAPMAPK8IP3SLC9A3R1PARVBRARAILK1EZRHRASHSP90AA1INS-IGF2PRKCA
Genes (12): NFKBIA, RARA, NHERF1, INS-IGF2, XIAP, HSP90AA1, EZR, MAPK8IP3, HRAS, ARHGDIA, PARVB, PRKCA
